Paper: PMC9437250
Source: Rummagene, which extracts columns of genes from supplementary tables. Genes are given as human symbols even where the study used another organism, and not in the table's order.

Column: DataSheet3.docx-1-Name
Caption: Click here for additional data file
Genes (18): ADAM15, CALM2, DCBLD2, E2F1, G3BP2, GAPDH, GBA1, KDM2A, MAT2B, MESD, MPC2, NDUFA12, NELFB, PRR11, PTTG1, SETD7, TMEM14B, VPS11
